Paper: PMC6377406
Source: Rummagene, which extracts columns of genes from supplementary tables. Genes are given as human symbols even where the study used another organism, and not in the table's order.

Column: ENEURO.0466-18.2018.nxml--Gene_name
Caption: expected, PINK1 shows the highest log enrichment in PINK1-GFP compared to GFP IP samples (**Table 1**)  PINK1-interacting proteins identified by IP-MS analysisPINK1CDC37VCPPSMB5TIMM50TOMM40GFP
Genes (6): TOMM40, PSMB5, VCP, CDC37, PINK1, TIMM50
